Source: Rummagene, which extracts columns of genes from supplementary tables. Genes are given as human symbols even where the study used another organism, and not in the table's order.

Genes (8): MAOB AKT1 MAPK1 CREBBP HTR1A GRIN2B DRD2 MAOA
Column: fphar-12-711303.nxml--Genes
Caption: using the 2−ΔΔCt method after normalization to β-actin. The primer sequences are shown in **Table 2**  The primers for RT-PCRMAOAMAOBDRD2CREBBPAKT1MAPK1HTR1AGRIN2Bβ-Actin

Paper: PMC8531485
